Source: Rummagene, which extracts columns of genes from supplementary tables. Genes are given as human symbols even where the study used another organism, and not in the table's order.

Genes (6): CYP11A1, JAK2, STAT3, KISS1, SOCS3, PDE3B
Column: fvets-09-850685.nxml--Unnamed_0
Caption: As shown in **Table 7**  The mRNA expression of related marker genes in hormone pathway of boarsNameKISS1LEPTINSTRACYP11A1JAK2STAT3SOCS3PDE3B

Paper: PMC8963373
